Gene lists read by software from the paper's tables and supplementary files (Rummagene). Names were converted to human gene symbols, whatever the organism studied; row order is not kept.

Genes (6): LYN, FLT1, CDK7, CDC42BPA, HIPK4, DDR2
Column: nihpp-2023.11.13.566868v1.nxml--schizont_infection
Caption: predicted for at least 2 of the 3 isolates were considered bona fide predictions (**Table 1**)  Host kinases predicted to regulate P. vivax infection.Host kinases predicted by KiR to regulate schizont infection, hypnozoite infection, or schizont size in at least two of three isolates. Overlapping kinases are in boldNEK7PDGFRAPIM3PRKCEPRKCHROCK1SGK3STK10STK26TYRO3

Genes (10): TYK2, MERTK, PLK2, PDGFRB, PHKG2, MAPKAPK5, PNCK, MAPK1, PBK, PIM2
Column: nihpp-2023.11.13.566868v1.nxml--hypnozoite_infection

Genes (6): WNK2, BRAF, MATK, MAPK10, DSTYK, IKBKB
Column: nihpp-2023.11.13.566868v1.nxml--Unnamed_3

Genes (10): SGK3, TYRO3, STK10, PRKCH, STK26, ROCK1, NEK7, PDGFRA, PIM3, PRKCE
Column: nihpp-2023.11.13.566868v1.nxml--Unnamed_4

Paper: PMC10680662
